Gene lists read by software from the paper's tables and supplementary files (Rummagene). Names were converted to human gene symbols, whatever the organism studied; row order is not kept.

Genes (6): PTGS2, IL17A, CCR3, IL6, GAPDH, MUC5AC
Column: 41598_2020_Article_68965.nxml--Gene
Caption: The detailed method is given in Supplementary information 1 (Table **2**)  Primer sequences for RT-PCR and real-time PCRGAPDHRiNOSCOX-2IL-1βTNF-ɑIL-6IL-17CCR3MUC5AC

Paper: PMC7441173
